Paper: PMC11079523
Gene lists read by software from the paper's tables and supplementary files (Rummagene). Names were converted to human gene symbols, whatever the organism studied; row order is not kept.

Column: mmc1.xlsx-Sheet1-Symbol
Genes (112): GALNT6 IRAG2 DLX3 CAPN9 FSCN2 IDO2 VDR HTR4 NGEF RS1 MEF2C MATK TEKT1 RGS12 OLIG3 LIPT2 DLK1 VGLL3 GRIN2A NOX5 ARL14EPL SIAH3 TMEM61 ATP2A3 LINGO3 TNFSF13B HFM1 OTULINL RASGRP1 CHRM4 FOXG1 MACC1 CRTAM SASH3 PRDM13 NEIL3 WFS1 DCBLD1 ESRP2 FOXN1 GALNT15 ABCG5 ASMT GJB5 WNT8B GJD4 PEX11A TBR1 SATB2 NR1H4 GH1 OPN1SW WNT10A HIC1 ACTB MLIP NRN1L SMIM32 PRMT8 KCNV2 MBOAT4 AKAP5 LMO7 FILIP1L NKX2-4 KCNS2 BAIAP2L2 LRIT1 KCNJ4 WIPF3 SLC6A4 LZTS1 OGN TCF7L1 TMEM121B DGKH KCNH4 PKD2L1 DRD2 SAMD7 BRCA2 ERBB3 LRRC15 SPACA9 SOST FOXQ1 NMBR COL22A1 KRT12 SP5 SH3RF2 ABI3BP PDE1A C16orf89 SLC9A2 TPH2 MYBPC3 ECM2 PDE10A BRS3 GABRD IAPP PPP1R17 CALHM6 C1QTNF12 TLR2 C1orf116 BLK EGFL7 SYTL1 ANO3 PIDD1
